Paper: PMC12194779
Source: Rummagene, which extracts columns of genes from supplementary tables. Genes are given as human symbols even where the study used another organism, and not in the table's order.

Column: insects-16-00609.nxml-Table_2-Unnamed_2
Genes (8): NUCLEOLIN, C7, TBL1XR1, PLAC8, C5, C3, C2, C9

Column: insects-16-00609.nxml-Table_2-Unnamed_3
Genes (9): C5, C3, PLAC8, C6, C4A, C7, BBS9, C12orf57, SUPT20H
